Paper: PMC13617155
Gene lists read by software from the paper's tables and supplementary files (Rummagene). Names were converted to human gene symbols, whatever the organism studied; row order is not kept.

Column: 13568_2026_2087_MOESM2_ESM.xlsx-Supplementary_Table_S4A-Supplementary_Table_S4A_Curated_list_of_pyroptosis-related_genes_used_for_candidate_screening
Genes (33): AIM2, CASP1, CASP3, CASP4, CASP5, CASP6, CASP8, CASP9, ELANE, GPX4, GSDMA, GSDMB, GSDMC, GSDMD, GSDME, IL18, IL1B, IL6, NLRC4, NLRP1, NLRP2, NLRP3, NLRP6, NLRP7, NOD1, NOD2, PJVK, PLCG1, PRKACA, PYCARD, SCAF11, TIRAP, TNF

Column: 13568_2026_2087_MOESM2_ESM.xlsx-Supplementary_Table_S4B-Supplementary_Table_S4B_Pyroptosis-related_proteins_matched_to_the_pQTL_dataset
Genes (11): CASP3, CASP8, ELANE, IL18, IL1B, IL6, NLRP1, PLCG1, PRKACA, TIRAP, TNF

Column: 13568_2026_2087_MOESM2_ESM.xlsx-Supplementary_Table_S10-Supplementary_Table_S10_Primer_sequences_used_for_qRT-PCR
Genes (5): CASP1, IL1B, MMP13, NLRP3, PLCG1
